Paper: PMC3486975
Source: Rummagene, which extracts columns of genes from supplementary tables. Genes are given as human symbols even where the study used another organism, and not in the table's order.

Column: fgene-03-00234.nxml--Aptamer_target
Caption: depletion of immune cells to fight infection (Bunka and Stockley, 2006; Burnett and Rossi, 20**1**)  Therapeutic RNA aptamers for treatment of cancerE-selectinSiacyl Lewis XCTLA-4IL-4RαNOX-A12HER3RETEGFRVEGFAlpha-fetoprotein (AFP)
Genes (6): EGFR ERBB3 SELE RET CTLA4 VEGFA
